Gene lists read by software from the paper's tables and supplementary files (Rummagene). Names were converted to human gene symbols, whatever the organism studied; row order is not kept.

Genes (12): TLR6 IL6 HIF1A TNF TICAM1 CARD9 MYD88 STAT3 GPSM3 CLEC7A NOD2 IL17RA
Column: cells-11-02586.nxml--Gene_Name
Caption: p < 10−15 as compared with randomly drawn gene sets of the same length (**Table 2**)  The log2 fold change of 12 genes regulated by stimulation (FDR p < 0.01) associated with the positive regulation of cytokine production involved in inflammatory response (GO:1900017). The treatment-induced alterations in transcripts abundance levels in each disease group are presentedHIF1ATICAM1IL6NOD2STAT3CLEC7AMYD88TLR6IL17RACARD9GPSM3TNF

Paper: PMC9406644
